Paper: PMC11849219 (part 2 of 4)
Source: Rummagene, which extracts columns of genes from supplementary tables. Genes are given as human symbols even where the study used another organism, and not in the table's order.

Column: 13046_2025_3323_MOESM1_ESM.pdf-171-Unnamed_0
Genes (10): ATXN7L3, COG3, FAH, GEM, KIFC3, LTBP1, PARP6, RAI14, TMEM64, ZBED2

Column: 13046_2025_3323_MOESM1_ESM.pdf-172-Unnamed_0
Genes (10): CDK2, CRY2, CSNK1G1, EGR3, HPRT1, KAT7, PKP2, PYROXD1, VAPB, ZNF281

Column: 13046_2025_3323_MOESM1_ESM.pdf-173-Unnamed_0
Genes (12): ATXN1L, BUD31, ELK3, ENC1, IQANK1, LRRC8B, MT-ND1, NDUFA8, RRBP1, TIMM44, TRMT2A, TYMS

Column: 13046_2025_3323_MOESM1_ESM.pdf-174-Unnamed_0
Genes (12): AVL9, CCNI, DHDDS, HNRNPH3, KIF2C, MN1, MYNN, P4HA2, RUNDC1, UBE2R2, ZC3HAV1, ZNF598

Column: 13046_2025_3323_MOESM1_ESM.pdf-175-Unnamed_0
Genes (12): AKAP13, ATP5MC3, DEDD, DLGAP5, DSCC1, EIF2A, LAMB2, NEFL, NUDC, OPTN, PNRC2, SLC27A4

Column: 13046_2025_3323_MOESM1_ESM.pdf-176-Unnamed_0
Genes (12): ANKRD13A, ANXA1, CELF1, FAM53B, LYSMD3, MEF2A, NCAPD3, PODXL, RNF217, SERPINE1, VOPP1, ZNF264

Column: 13046_2025_3323_MOESM1_ESM.pdf-177-Unnamed_0
Genes (12): AKT1, ALDH2, ARL4A, DNAJB2, IL7R, MAML1, POLD3, RCCD1, SACS, SNX11, UBXN2B, ZMYM4

Column: 13046_2025_3323_MOESM1_ESM.pdf-178-Unnamed_0
Genes (12): CCDC174, CDC42EP3, KDM1A, KPNA1, NAA38, RAB23, RCOR3, SLC25A45, THEM4, TOX2, UIMC1, YY1

Column: 13046_2025_3323_MOESM1_ESM.pdf-179-Unnamed_0
Genes (12): CARD19, CIC, EEF2KMT, HENMT1, LDAH, LNX2, NDUFB7, NF1, RCC1, RGS16, TRIM33, UBE2C

Column: 13046_2025_3323_MOESM1_ESM.pdf-180-Unnamed_0
Genes (12): ASXL1, BCL7B, CCT5, CTIF, IST1, JRK, NME4, RAB7A, RBX1, SGMS2, SPIN1, TAF1D

Column: 13046_2025_3323_MOESM1_ESM.pdf-181-Unnamed_0
Genes (12): CAPN8, CFH, DEF6, GOLGA4, GPATCH2, GPRIN1, IPO7, KLHL22, SSBP3, TUFM, VAMP3, ZNF740

Column: 13046_2025_3323_MOESM1_ESM.pdf-182-Unnamed_0
Genes (12): APPBP2, BDNF, CBLL1, CSTB, DDX59, GFM1, IPMK, JPH1, NUDT22, PTPRH, SNX2, ZNF84

Column: 13046_2025_3323_MOESM1_ESM.pdf-183-Unnamed_0
Genes (12): ATP5MF, FAM162A, FXYD3, MBLAC2, MRPS2, NFKBIZ, NUP62, ODR4, RASSF1, TRIM66, UGDH, UPF3B

Column: 13046_2025_3323_MOESM1_ESM.pdf-184-Unnamed_0
Genes (11): BRPF1, CYTH3, GDF11, GUSB, HLCS, KDM5A, MEX3C, PIGX, POLA2, SLC35B2, TRAF6

Column: 13046_2025_3323_MOESM1_ESM.pdf-185-Unnamed_0
Genes (12): ABHD11, ALOXE3, BCL7C, KCNG1, LCLAT1, MAPK7, MSANTD3, PRPF19, RABL6, THRB, TSR3, ZBED1

Column: 13046_2025_3323_MOESM1_ESM.pdf-186-Unnamed_0
Genes (10): BCL2L11, CCND1, CYSTM1, FAM168A, GLI4, HPS3, PLCB3, RELB, TRIM29, TROAP

Column: 13046_2025_3323_MOESM1_ESM.pdf-187-Unnamed_0
Genes (12): ANGEL1, ASXL2, CEP350, CTCF, FBXO45, GALNT1, HSPB1, IDH1, MRTO4, MSH5, NUP98, UBE2D3

Column: 13046_2025_3323_MOESM1_ESM.pdf-188-Unnamed_0
Genes (11): ANXA8, FBXL15, MYO1B, NUAK1, RACGAP1, SAPCD2, SAT1, SDE2, SLC12A7, SLTM, SMG9

Column: 13046_2025_3323_MOESM1_ESM.pdf-189-Unnamed_0
Genes (12): B4GALT2, BTN3A2, CDH24, DUS1L, EEIG1, GAPVD1, LAMC2, PLOD1, POLR3K, PSME4, SLC26A2, TGFBI

Column: 13046_2025_3323_MOESM1_ESM.pdf-190-Unnamed_0
Genes (11): CD55, DLL1, HMCES, NHERF2, PHF19, PRDM10, SH3RF1, SNX18, SPPL3, STAT3, THOP1

Column: 13046_2025_3323_MOESM1_ESM.pdf-191-Unnamed_0
Genes (12): ADGRL1, AKR1A1, CLDND1, CLK3, FGF21, HDAC9, NLRP2, NR2F2, PLEKHN1, RAPGEF2, SNRPF, VWA8

Column: 13046_2025_3323_MOESM1_ESM.pdf-192-Unnamed_0
Genes (12): AKR1B10, ARPIN, ENO2, FAM111A, FOXN2, FZD4, ITGB8, KRAS, LCAT, NDUFB3, PTK2, ZNF316

Column: 13046_2025_3323_MOESM1_ESM.pdf-193-Unnamed_0
Genes (12): CDIPT, FDXR, GGH, HMGN1, MAGED2, PIM1, PRDX2, PSD4, TMED9, TNIK, TRIM14, VPS50

Column: 13046_2025_3323_MOESM1_ESM.pdf-194-Unnamed_0
Genes (11): ABITRAM, ARHGEF1, ARL6IP5, ETFB, GTF2H1, KLHDC10, MTHFD1L, PACSIN2, POLR2K, RFFL, TADA2A

Column: 13046_2025_3323_MOESM1_ESM.pdf-195-Unnamed_0
Genes (12): ADAM15, ARF6, BTBD10, CTSL, GLA, HADH, HERC6, LONRF3, MMP2, RFC2, RNF10, RTKN

Column: 13046_2025_3323_MOESM1_ESM.pdf-196-Unnamed_0
Genes (11): DDB2, DTD2, FANCI, HAUS5, NDUFA2, NDUFS6, PARP11, PHF3, TMEM177, TPI1, WDR46

Column: 13046_2025_3323_MOESM1_ESM.pdf-197-Unnamed_0
Genes (12): BRSK1, C1orf198, CBARP, CPPED1, GRK5, HELLS, MCTP1, MUC1, NUP85, PITRM1, SMIM30, UBE2B

Column: 13046_2025_3323_MOESM1_ESM.pdf-198-Unnamed_0
Genes (12): ALG1, ALYREF, ATRX, CAD, KICS2, MEGF8, OXCT1, RBBP7, SKIC2, SRGAP3, TEAD2, THEM6

Column: 13046_2025_3323_MOESM1_ESM.pdf-199-Unnamed_0
Genes (11): ATP5MC1, DHRS1, FSTL3, GDAP1, PLAA, SACK1G, SEMA3A, TAOK3, THOC5, TUBA1C, ZNF638

Column: 13046_2025_3323_MOESM1_ESM.pdf-200-Unnamed_0
Genes (12): CCNG2, DENND4A, FZD1, LRRC58, OGDH, PECAM1, SLC12A9, SLC25A25, STAG1, TBCD, ZDHHC8, ZNF592

Column: 13046_2025_3323_MOESM1_ESM.pdf-201-Unnamed_0
Genes (11): AP4E1, DELE1, EYA2, GALK1, HDHD5, HFE, LACC1, LUC7L, MEGF9, MKKS, NBEA

Column: 13046_2025_3323_MOESM1_ESM.pdf-202-Unnamed_0
Genes (12): APC, CHD1, COQ4, DOLK, EFL1, FZD5, GSTO1, IRF1, PGAP4, PPP1R12B, RPA2, SIRT1

Column: 13046_2025_3323_MOESM1_ESM.pdf-203-Unnamed_0
Genes (12): CBX3, CEP55, CIRBP, FOXL1, IGFBP3, ITPKC, PPP4R3B, TMEM268, TMEM38B, UBE3A, VPS8, VSIR

Column: 13046_2025_3323_MOESM1_ESM.pdf-204-Unnamed_0
Genes (12): COPRS, ERC1, FLYWCH1, NCK1, NPC2, POMGNT1, RPP25L, RTN4, SLU7, TMEM170A, WFS1, ZNF655

Column: 13046_2025_3323_MOESM1_ESM.pdf-205-Unnamed_0
Genes (12): ANKRD40, ARCN1, CEP170, CHMP6, CNPY4, EDA2R, HILPDA, LOC102724023, LZTFL1, PBRM1, RASA2, RHOQ

Column: 13046_2025_3323_MOESM1_ESM.pdf-206-Unnamed_0
Genes (12): CAPN15, CEP131, ESCO1, GON4L, MATCAP2, MOSMO, NDRG4, PRAME, TMED7, TUSC1, ZNF580, ZSCAN29

Column: 13046_2025_3323_MOESM1_ESM.pdf-207-Unnamed_0
Genes (12): AGR2, CARHSP1, DDX10, EIF6, H2AZ1, IGF2BP3, KNOP1, LMBRD1, RPUSD2, STX1A, TRA2A, USP8

Column: 13046_2025_3323_MOESM1_ESM.pdf-208-Unnamed_0
Genes (12): CAPG, CMAS, COQ8A, FAM234A, HES7, JUNB, NAE1, RAC2, SP100, TIPIN, UBALD2, ZNF165

Column: 13046_2025_3323_MOESM1_ESM.pdf-209-Unnamed_0
Genes (12): AMOTL1, BBLN, BCL9L, CDC27, CENPB, CTSB, HEATR5B, KRT18, SOX13, VPS13B, ZBTB17, ZNHIT6

Column: 13046_2025_3323_MOESM1_ESM.pdf-210-Unnamed_0
Genes (12): BICD2, CAST, D2HGDH, DMAC1, FRS2, HUS1, OAS2, PPP4R2, ROS1, SLAIN2, TENM3, TMED4

Column: 13046_2025_3323_MOESM1_ESM.pdf-211-Unnamed_0
Genes (11): ACD, BMP1, EIF2S2, FKBP1A, LMTK2, LYST, NCOA1, PLEK2, RFX1, RP9, SP140L

Column: 13046_2025_3323_MOESM1_ESM.pdf-212-Unnamed_0
Genes (12): CRYBG2, FAM168B, H2AC25, MSH3, MTUS1, NFATC4, PPP2CA, ROCK2, SP2, TAX1BP1, TMEM203, ZNHIT1

Column: 13046_2025_3323_MOESM1_ESM.pdf-213-Unnamed_0
Genes (12): ACIN1, ADAR, AK3, CHRM3, LY6D, METTL26, PHF20L1, PIP5KL1, RBM38, TRMT10C, ZNF33B, ZNF496

Column: 13046_2025_3323_MOESM1_ESM.pdf-214-Unnamed_0
Genes (10): AREG, MLF2, NBAS, NIT2, PPIL4, TBC1D15, UBE2L3, WDR45, ZMIZ1, ZNF654

Column: 13046_2025_3323_MOESM1_ESM.pdf-215-Unnamed_0
Genes (13): CA2, DGAT2, FRYL, GADD45G, GBP2, IGF2BP1, IKBKG, INAFM2, KIF1C, PPP1R12A, RAB34, TNFRSF25, ZNF296

Column: 13046_2025_3323_MOESM1_ESM.pdf-216-Unnamed_0
Genes (12): ACOT9, CELSR2, DRAM1, EIF2AK4, EVC, MXRA8, RUSC1, SLC41A2, SPATA13, SRF, TMEM160, XRN1

Column: 13046_2025_3323_MOESM1_ESM.pdf-217-Unnamed_0
Genes (12): ACAT2, CD109, GPR160, LSM12, MORC3, MTHFD1, NOC3L, PHC2, SNAPC3, TAF3, TICAM1, ZNFX1

Column: 13046_2025_3323_MOESM1_ESM.pdf-218-Unnamed_0
Genes (12): CSRP2, H4C9, PAXX, PLSCR1, RANBP10, TCIM, TCP1, TRMT13, VANGL1, WASF1, YIPF5, ZCCHC3

Column: 13046_2025_3323_MOESM1_ESM.pdf-219-Unnamed_0
Genes (12): BAZ2B, BCLAF3, FBXL14, IL23A, KAT5, PAPOLG, PPP1R9B, PPP2R1A, TMCC1, TMEM141, UBTD2, VHL

Column: 13046_2025_3323_MOESM1_ESM.pdf-220-Unnamed_0
Genes (12): ABI1, AGPAT2, CCNYL1, CELSR3, CHTOP, FPGS, PDE10A, PHF13, PSMB5, SELENOI, SETD2, TBC1D10A

Column: 13046_2025_3323_MOESM1_ESM.pdf-221-Unnamed_0
Genes (12): CEP135, CIT, COX7A2L, DIPK1A, FAM185A, IFI6, MON2, NUDT4, POFUT1, TACC2, TIMM8B, XRCC6

Column: 13046_2025_3323_MOESM1_ESM.pdf-222-Unnamed_0
Genes (12): BCAT2, BDH1, BLTP1, DHX40, PDE8A, PLIN3, PPP1R14C, RFWD3, STK4, THOC2, VPS37B, XXYLT1

Column: 13046_2025_3323_MOESM1_ESM.pdf-223-Unnamed_0
Genes (11): BSG, CLN6, COPS7A, DMXL1, NCAPH, PIGW, POLD2, POLR2L, RC3H1, SFI1, SLC38A9

Column: 13046_2025_3323_MOESM1_ESM.pdf-224-Unnamed_0
Genes (12): ADNP2, AFDN, CMTM7, EIF4B, KIF11, PAICS, PARK7, RNF2, SLC25A28, SRSF6, TSTD2, ZC3H15

Column: 13046_2025_3323_MOESM1_ESM.pdf-225-Unnamed_0
Genes (11): CELF2, GABRA2, GMEB1, MYL6, PALLD, PJA1, SF3A3, TENT2, TIMM17A, UBE2Q1, ZMYND8

Column: 13046_2025_3323_MOESM1_ESM.pdf-226-Unnamed_0
Genes (12): ATP5F1D, CERS2, CORO1A, CWC27, EEF1A2, HLA-B, MFGE8, PCNX1, PRPS2, RAB38, SHANK2, WBP4

Column: 13046_2025_3323_MOESM1_ESM.pdf-227-Unnamed_0
Genes (12): EPB41L1, FBXO8, FRY, GPR108, NKX2-1, PPP1R21, PRICKLE1, PYURF, SCARA3, SMCR8, TRMT9B, USP15

Column: 13046_2025_3323_MOESM1_ESM.pdf-228-Unnamed_0
Genes (12): ADGRD2, APEH, CNOT3, EXTL3, KIAA0930, KIAA2013, MIMS2, NAT14, PAGR1, PERP, RRP1B, SEC61B

Column: 13046_2025_3323_MOESM1_ESM.pdf-229-Unnamed_0
Genes (12): CAB39, DENND2B, HAUS6, LINGO2, MSH2, NAA80, NFKBIB, OSBPL6, PPIH, PRELID1, SPATA2L, SPRYD3

Column: 13046_2025_3323_MOESM1_ESM.pdf-230-Unnamed_0
Genes (11): ABHD14B, ACACA, ANKRD13A, CDC25C, LITAF, NIFK, NPRL3, THAP6, WDR5B, ZNF140, ZNF260

Column: 13046_2025_3323_MOESM1_ESM.pdf-231-Unnamed_0
Genes (12): B4GAT1, COL17A1, PDCD10, PI4KB, POLRMT, POP7, RGP1, SHLD3, TMEM14A, TMX4, USP33, YAF2

Column: 13046_2025_3323_MOESM1_ESM.pdf-232-Unnamed_0
Genes (12): BANP, C5orf34, DHX36, GSDMB, HS3ST3B1, MRPL17, MSRB3, NADK, PLOD3, TMEM131, ZNF594, ZNF618

Column: 13046_2025_3323_MOESM1_ESM.pdf-233-Unnamed_0
Genes (12): AGFG2, C4orf46, FAM133B, INO80E, LRIG2, MDC1, MX1, OTUD1, POLR3C, RAB32, TRIP12, UBL4A

Column: 13046_2025_3323_MOESM1_ESM.pdf-234-Unnamed_0
Genes (12): ANAPC2, ATRIP, CDYL, CLCA2, CPSF4, LAGE3, NCOR2, PPP1CC, SPSB2, TMCO6, UBLCP1, ZNG1A

Column: 13046_2025_3323_MOESM1_ESM.pdf-235-Unnamed_0
Genes (11): AASS, ARC, CCDC91, CEP250, DCAF6, DPH3, FBXO4, GNG12, MRPL20, SLC2A8, SPR

Column: 13046_2025_3323_MOESM1_ESM.pdf-236-Unnamed_0
Genes (12): ADM, AGAP3, BRD3OS, DENND5B, NAPRT, NR4A3, PLEKHA8, STAT2, TRIM7, UBA1, ZNF37A, ZNF776

Column: 13046_2025_3323_MOESM1_ESM.pdf-237-Unnamed_0
Genes (12): BID, COX6B2, DNAJB6, GOLPH3, HOMEZ, NFAT5, RHOV, RNF44, SLC25A11, SMIM29, SUN2, ZNF703

Column: 13046_2025_3323_MOESM1_ESM.pdf-238-Unnamed_0
Genes (12): AHRR, C3orf62, CMPK1, ETV6, EXT1, FXR1, MEA1, MRNIP, NUDT18, PSMB6, RBM7, SP1

Column: 13046_2025_3323_MOESM1_ESM.pdf-239-Unnamed_0
Genes (12): AAMP, CANX, CRK, EHBP1, IDH2, INKA1, MALSU1, MAST4, MTCH2, TARBP1, VGLL3, ZNF587B

Column: 13046_2025_3323_MOESM1_ESM.pdf-240-Unnamed_0
Genes (12): ABCA10, AKAP9, ANKMY1, APOL1, CHAF1A, DDN, IFRD2, MME, NAAA, RAB3IP, RPS6KA1, SREBF2

Column: 13046_2025_3323_MOESM1_ESM.pdf-241-Unnamed_0
Genes (12): ADCY4, CHDH, CTNNAL1, DIO2, DNAJB5, EIF3I, LGALS9B, PFN2, PXMP4, RUBCN, TERF2IP, UGGT2

Column: 13046_2025_3323_MOESM1_ESM.pdf-242-Unnamed_0
Genes (12): ABHD13, AP1G1, ARF5, ARGLU1, ATP5IF1, BRWD3, DDB1, HDGFL3, ICAM5, MERTK, RCAN1, SOX4

Column: 13046_2025_3323_MOESM1_ESM.pdf-243-Unnamed_0
Genes (12): AMFR, CLTCL1, DHX8, DPY19L1, FUS, ITGA6, KLHL13, MAP2K7, NRBP2, RBBP8, REX1BD, RHBDD3

Column: 13046_2025_3323_MOESM1_ESM.pdf-244-Unnamed_0
Genes (11): ABRACL, BCHE, FARSA, HCLS1, LTAP1, PCYT2, PTK2B, RAP1B, SELENON, SENP6, STMN3

Column: 13046_2025_3323_MOESM1_ESM.pdf-245-Unnamed_0
Genes (12): CENPM, DYRK1B, FGFR2, IGSF9, KRT8, LTN1, MAP3K2, MKNK2, PTGES2, PTPN4, SNW1, TBC1D2

Column: 13046_2025_3323_MOESM1_ESM.pdf-246-Unnamed_0
Genes (12): ACBD3, COMMD1, CYP2S1, GPBP1L1, HNRNPM, MRPL34, OCA2, PHF7, PRSS23, R3HCC1L, SRP14, USP16

Column: 13046_2025_3323_MOESM1_ESM.pdf-247-Unnamed_0
Genes (12): BOD1L1, COX7B, KLHL20, NAA30, NMD3, RHOT2, RNF11, RPL39L, SEC24B, UPF2, ZCCHC9, ZDHHC11

Column: 13046_2025_3323_MOESM1_ESM.pdf-248-Unnamed_0
Genes (12): ALKBH8, C1orf52, CDKN2C, COG5, KLHDC4, MLST8, MTA3, PPL, PRDX3, SLC20A1, TRIM23, WNK4

Column: 13046_2025_3323_MOESM1_ESM.pdf-249-Unnamed_0
Genes (12): BRD10, CAV1, CDKN2D, CTNNBIP1, FBXO38, HEMK2, KCTD11, NLGN4X, SCAND1, SESTD1, SFMBT2, SUDS3

Column: 13046_2025_3323_MOESM1_ESM.pdf-250-Unnamed_0
Genes (12): AGTPBP1, BOD1, BUB1B, CEP95, CLINT1, EAF1, FOXD1, GNB2, KIF5B, PABIR2, STEAP3, UQCC5

Column: 13046_2025_3323_MOESM1_ESM.pdf-251-Unnamed_0
Genes (12): CDA, CEP68, ELOB, HIF1A, MRPS7, NOC2L, PLEKHA5, PPP1R14B, RNF111, TEX10, TNFSF10, VPS33B

Column: 13046_2025_3323_MOESM1_ESM.pdf-252-Unnamed_0
Genes (12): ACSL3, DNAJA1, DSP, HMX3, MACF1, NDUFV3, PEX1, PFDN2, RMP64, TNPO1, USP9X, VWA1

Column: 13046_2025_3323_MOESM1_ESM.pdf-253-Unnamed_0
Genes (12): C3orf52, GPATCH11, KMT2D, MSL1, NOLC1, PSMC3, RIOX1, SDF4, SMNDC1, SNX33, TRADD, VMA22

Column: 13046_2025_3323_MOESM1_ESM.pdf-254-Unnamed_0
Genes (12): AZI2, CDR2L, CLDN12, CRKL, DDX19B, FAM217B, MED27, NOP16, PTDSS1, SPTBN1, UTP25, XRCC2

Column: 13046_2025_3323_MOESM1_ESM.pdf-255-Unnamed_0
Genes (12): BEND3, CCDC51, CKS2, DOLPP1, ICA1, NELFB, PCID2, RAPH1, RMND5A, SCFD1, SLC16A2, ST3GAL5

Column: 13046_2025_3323_MOESM1_ESM.pdf-256-Unnamed_0
Genes (12): DENR, EHMT2, GLIPR1, GPD2, MT-ATP6, PEX5, POMP, PPFIA4, PTPN6, SH3GLB1, TAP2, UBE2W

Column: 13046_2025_3323_MOESM1_ESM.pdf-257-Unnamed_0
Genes (12): ACBD6, AJAP1, ARL14EP, COQ10B, H6PD, KIF17, MYCL, NAB1, PIP4K2A, RAB3B, UBE2S, UHRF2

Column: 13046_2025_3323_MOESM1_ESM.pdf-258-Unnamed_0
Genes (12): ADA, GAGE13, HTATSF1, RIN3, SCN9A, SLC30A7, SMARCA2, TAGLN2, TCOF1, THADA, TRRAP, TUBGCP3

Column: 13046_2025_3323_MOESM1_ESM.pdf-259-Unnamed_0
Genes (12): EIF2B2, ELMO3, FBXO31, GLUD1, KMT2B, NRAS, NTNG1, POMGNT2, RCBTB1, TSPO, VAMP8, VPS35

Column: 13046_2025_3323_MOESM1_ESM.pdf-260-Unnamed_0
Genes (12): AMPD3, EXO1, FAM86B1, NPEPL1, NUDT1, PPFIA1, RAD1, SLC25A15, TMEM54, TSPAN17, UBC, XKR9

Column: 13046_2025_3323_MOESM1_ESM.pdf-261-Unnamed_0
Genes (11): DENND1B, EXOSC4, FBXL8, KLF2, MPV17L2, PPM1A, PRRC2B, REC8, SET, SF3B1, WDR1

Column: 13046_2025_3323_MOESM1_ESM.pdf-262-Unnamed_0
Genes (12): BHLHE41, CROCC, LYPLA2, MFN2, NCLN, NNMT, POP1, PRKAG2, SNRPB, TMEM50B, TPST2, UQCC3

Column: 13046_2025_3323_MOESM1_ESM.pdf-263-Unnamed_0
Genes (12): ALDH3A2, BST2, CCDC93, FBXW11, FLCN, FLNA, NSMF, OSBP, PACS2, PPP2R2D, REL, SF3B5

Column: 13046_2025_3323_MOESM1_ESM.pdf-264-Unnamed_0
Genes (11): BLM, BNIP2, CIB1, DDX21, DEDD2, EID3, IL20RA, NEIL2, RAB14, RMI1, ZNF395

Column: 13046_2025_3323_MOESM1_ESM.pdf-265-Unnamed_0
Genes (10): BCAS3, C11orf24, CYTH2, EFNA5, KCNC4, KNDC1, MRM1, RABL3, ZBED3, ZNF704

Column: 13046_2025_3323_MOESM1_ESM.pdf-266-Unnamed_0
Genes (12): AP1AR, CCDC43, CNP, DCXR, HMBS, PA2G4, PAAF1, RPS6KB1, SLC43A1, SPINT2, TSLIG2, TYSND1

Column: 13046_2025_3323_MOESM1_ESM.pdf-267-Unnamed_0
Genes (13): ACER3, BABAM2, CDK7, CUTC, FAM120A, ITPR2, MID1, MR1, MRPS21, PDCD5, SMIM14, UHMK1, WWC3

Column: 13046_2025_3323_MOESM1_ESM.pdf-268-Unnamed_0
Genes (12): AMD1, COIL, DDOST, EXOC4, FAM110C, IFI27L1, LRAT, MTLN, NIBAN2, SLC44A1, SMOX, UQCRH

Column: 13046_2025_3323_MOESM1_ESM.pdf-269-Unnamed_0
Genes (12): APEX1, BCL2L12, FKBP11, GSTK1, IFT88, MT-ND2, PDGFB, PKN2, SEMA4C, SPCS3, THOC3, TMEM238

Column: 13046_2025_3323_MOESM1_ESM.pdf-270-Unnamed_0
Genes (12): BCAR1, CEP192, CNN3, JAG2, NOMO1, PIP4P2, RBM4, TIMM13, TPX2, UGCG, VAMP4, ZNF469

Column: 13046_2025_3323_MOESM1_ESM.pdf-271-Unnamed_0
Genes (12): ADI1, CCT6A, DHFR, EWSR1, IQGAP1, MYCBP, RNF135, SPINDOC, USP22, WDR17, ZNF317, ZNF544

Column: 13046_2025_3323_MOESM1_ESM.pdf-272-Unnamed_0
Genes (12): AKAP1, DDX54, DNAJC1, GALNT10, MAGED1, MRI1, PANX2, POLE3, PPP5C, SERTAD1, TMEM125, TRAPPC8

Column: 13046_2025_3323_MOESM1_ESM.pdf-273-Unnamed_0
Genes (12): CERK, CHD7, CLUH, GATD3, GOPC, MAPKAP1, MFAP3, MIER3, RUNX3, SNX19, SREK1IP1, ZNRD2

Column: 13046_2025_3323_MOESM1_ESM.pdf-274-Unnamed_0
Genes (11): ATP5PF, CASP6, DOCK9, GJA1, MTO1, OFD1, RPF2, RRP9, SLC25A38, SNTA1, TRAPPC1

Column: 13046_2025_3323_MOESM1_ESM.pdf-275-Unnamed_0
Genes (12): ABCE1, AGPAT5, AMER1, CANT1, CCN2, DNPH1, E4F1, GOLIM4, NEDD8, TUT7, ZNF407, ZNF623

Column: 13046_2025_3323_MOESM1_ESM.pdf-276-Unnamed_0
Genes (12): DIDO1, DUSP23, EPHB4, IRF2BP1, MMRN2, NSMCE4A, OVOL1, SP3, TFR2, TPP2, TWSG1, ZNF106

Column: 13046_2025_3323_MOESM1_ESM.pdf-277-Unnamed_0
Genes (12): ANKS6, CD2AP, CNOT6, CSF3, EIF2B3, EPDR1, GCC1, HINT1, LIMCH1, MRPL14, RNF214, RTF1

Column: 13046_2025_3323_MOESM1_ESM.pdf-278-Unnamed_0
Genes (11): APLN, B3GNT9, BEX4, CAMSAP1, DDX28, DNPEP, IDH3B, RBM3, SEMA4B, TMEM138, ZFAND5

Column: 13046_2025_3323_MOESM1_ESM.pdf-279-Unnamed_0
Genes (12): ARL4C, ASPH, CETN2, HADHB, NDFIP2, OSBPL11, PIGS, RAB33B, TEKTIP1, TMF1, TUT1, UBA5

Column: 13046_2025_3323_MOESM1_ESM.pdf-280-Unnamed_0
Genes (12): BAIAP2L1, HMGN4, JOSD1, KAZALD1, MYCBP2, NMT1, PKM, SHROOM2, SLC1A3, TAF2, THG1L, TSPAN5

Column: 13046_2025_3323_MOESM1_ESM.pdf-281-Unnamed_0
Genes (12): ANAPC5, BPHL, DERL1, DOCK7, DTX3, ELOVL6, FAM174A, MCC, NARS1, ZBTB2, ZBTB45, ZNF283

Column: 13046_2025_3323_MOESM1_ESM.pdf-282-Unnamed_0
Genes (12): CD320, CDC50A, COL1A1, DAPK3, ISCA2, NECAP1, PEG10, POLK, TMEM219, TYW3, ZMIZ2, ZNF282

Column: 13046_2025_3323_MOESM1_ESM.pdf-283-Unnamed_0
Genes (12): BUB1, C6orf136, CEP104, CEPT1, KCNQ2, NMNAT1, RAPGEF6, TACC1, THRAP3, WTAP, ZBTB11, ZNF277

Column: 13046_2025_3323_MOESM1_ESM.pdf-284-Unnamed_0
Genes (11): ABCB10, AKIRIN2, CALU, CPNE3, DCBLD1, HAPLN3, ICAM2, MED15, PCDHGC3, RANBP6, WDHD1

Column: 13046_2025_3323_MOESM1_ESM.pdf-285-Unnamed_0
Genes (11): ALKBH5, C1orf216, CZIB, NEK1, NOCT, NOTCH1, NPC1, PMP22, RHNO1, SCYL3, TRERF1

Column: 13046_2025_3323_MOESM1_ESM.pdf-286-Unnamed_0
Genes (12): ANTKMT, DLGAP1, DNAJB12, GCAT, HIRIP3, ORC6, PAN3, PFAS, RNF167, SEC14L1, SKA3, SOX6

Column: 13046_2025_3323_MOESM1_ESM.pdf-287-Unnamed_0
Genes (12): ATP5MJ, CALD1, CLEC11A, FREM2, KDM5C, MAP2K3, NBPF12, PLEKHA2, SENP7, SLCO1B3, TOM1L2, ZNF322

Column: 13046_2025_3323_MOESM1_ESM.pdf-288-Unnamed_0
Genes (12): CHCHD7, CNOT4, FBXO30, FMNL2, LTB, NLGN2, NR2C2AP, RABGAP1, TMEM171, TNS4, XRCC5, ZBTB24

Column: 13046_2025_3323_MOESM1_ESM.pdf-289-Unnamed_0
Genes (12): ACO1, AEBP2, AKAP8L, AP2A2, BOLA1, FBXO5, MKLN1, NID2, PHF8, RHOBTB1, SERPINH1, TOMM34

Column: 13046_2025_3323_MOESM1_ESM.pdf-290-Unnamed_0
Genes (10): ANKH, CDC6, EVI5, GNL3, KBTBD7, NXT1, PABPC4, SPTY2D1, TMIE, TOR2A

Column: 13046_2025_3323_MOESM1_ESM.pdf-291-Unnamed_0
Genes (11): CYB5R1, FAM241A, IL17RA, PDLIM1, RCE1, SAMD9, SLC25A17, SPX, TMA7, TMCC3, ZNF711

Column: 13046_2025_3323_MOESM1_ESM.pdf-292-Unnamed_0
Genes (12): DNMT1, FAAP100, HDAC5, KANK1, OTUD7B, PIN1, SATB1, STX7, TEAD3, TOE1, ZNF146, ZNF519

Column: 13046_2025_3323_MOESM1_ESM.pdf-293-Unnamed_0
Genes (12): AAGAB, ACADS, AKAP17A, BARX2, C1GALT1, COL18A1, CYP1B1, DENND4B, GPRC5C, INTS10, KLHL17, PVR

Column: 13046_2025_3323_MOESM1_ESM.pdf-294-Unnamed_0
Genes (12): ABCB9, BTBD7, GET3, HYCC2, MICB, MMACHC, MRTFA, MTCL2, RECQL, SESN3, SMAD2, SOCS5

Column: 13046_2025_3323_MOESM1_ESM.pdf-295-Unnamed_0
Genes (11): BAZ2A, CHST14, ERI3, GEMIN6, IFT20, MAPK3, PLEKHM3, RFC5, SLC38A10, VAV1, WDR91

Column: 13046_2025_3323_MOESM1_ESM.pdf-296-Unnamed_0
Genes (12): ACTR3B, CDC5L, CHCHD2, FBXL2, GTF2IRD1, HNRNPU, P3H4, SAP30BP, SPON1, STMP1, WDR5, ZBTB34

Column: 13046_2025_3323_MOESM1_ESM.pdf-297-Unnamed_0
Genes (12): ANP32A, ASPNAT, CALCB, CIART, DOP1A, FERMT1, PARS2, RIDA, SPTSSA, VDAC3, ZNF160, ZNF384

Column: 13046_2025_3323_MOESM1_ESM.pdf-298-Unnamed_0
Genes (11): CENPH, COA4, GALNT9, GLE1, IL18R1, LYPD6B, MATR3, NSD1, PRDX4, STRN, ZNF362

Column: 13046_2025_3323_MOESM1_ESM.pdf-299-Unnamed_0
Genes (12): CITED4, EI24, EXOC6B, FAM91A1, HMBOX1, MAGI1, PHB2, POLR1G, RBM5, SEC61A1, SOWAHC, STXBP6

Column: 13046_2025_3323_MOESM1_ESM.pdf-300-Unnamed_0
Genes (12): ABTB1, BLOC1S3, CAMKK2, COMT, CPEB3, ILF2, MAD2L2, TBC1D3L, TBC1D9B, TMEM14B, USP13, ZNF76

Column: 13046_2025_3323_MOESM1_ESM.pdf-301-Unnamed_0
Genes (12): CKMT1B, CTSV, LRBA, MARS2, NFKBIL1, NUCKS1, SINHCAF, SLC39A3, SMG8, TMEM87A, WWP2, YJEFN3

Column: 13046_2025_3323_MOESM1_ESM.pdf-302-Unnamed_0
Genes (12): ASAP2, ATP6V1B2, KRABD4, LMX1B, MAPK1, PCTP, PER2, RNF5, RNPS1, SLIRP, TBC1D3D, THOC1

Column: 13046_2025_3323_MOESM1_ESM.pdf-303-Unnamed_0
Genes (12): BRAP, CMTM6, DHRS11, HSD17B10, NDUFC1, PHLDA1, POP5, SLC10A6, SQLE, SYNE2, TEX264, TMEM156

Column: 13046_2025_3323_MOESM1_ESM.pdf-304-HIST2H2B
Genes (11): ATP5F1E, CA13, ENTPD7, PRDM15, RBM41, RGMA, SNX9, TMEM67, UNC119, YIPF6, ZKSCAN1

Column: 13046_2025_3323_MOESM1_ESM.pdf-305-Unnamed_0
Genes (12): AGO3, CENPI, CSTF2T, CTHRC1, CXADR, HELZ2, NBEAL2, NEK6, NELFCD, RPRD1A, RTTN, ZKSCAN8

Column: 13046_2025_3323_MOESM1_ESM.pdf-306-Unnamed_0
Genes (11): C1orf159, CHD4, FASTKD4, KIFC2, MYB, P2RX4, PALB2, SERPINB1, TAX1BP3, TMBIM1, ZDHHC21

Column: 13046_2025_3323_MOESM1_ESM.pdf-307-Unnamed_0
Genes (12): ANO8, ANTXR2, CARD6, HMGCL, HNRNPA0, NAGPA, NVL, PEX10, POLR3A, PRRC2C, SLC25A19, ZNF548

Column: 13046_2025_3323_MOESM1_ESM.pdf-308-Unnamed_0
Genes (12): AGAP2, ARHGAP1, ATF4, CBR3, COG6, EEF2, HDHD3, LAMA3, NLRX1, SEM1, UBXN11, UTP11

Column: 13046_2025_3323_MOESM1_ESM.pdf-309-Unnamed_0
Genes (12): ATOX1, CMIP, ESYT1, FBF1, IVD, KDM4D, NUMA1, NXPH4, OTUD4, PLCB4, RTCA, ZYX

Column: 13046_2025_3323_MOESM1_ESM.pdf-310-AL135905
Genes (11): ARF3, CLPTM1, COPE, CSRNP2, HAX1, NAV2, NR4A1, PTP4A2, TAF6L, TMEM164, WAPL

Column: 13046_2025_3323_MOESM1_ESM.pdf-311-Unnamed_0
Genes (12): ARID1B, CAMK1D, CEACAM1, DLG4, FHL1, HADHA, HELQ, IL22RA1, LCN2, SLC39A6, UBAC1, YWHAH

Column: 13046_2025_3323_MOESM1_ESM.pdf-312-Unnamed_0
Genes (12): ABTB2, B3GALT6, ERCC6, ITGA3, KATNAL1, MAP3K1, MAP3K14, NATD1, NDUFA6, NT5C2, PLK3, PRMT7

Column: 13046_2025_3323_MOESM1_ESM.pdf-313-Unnamed_0
Genes (12): ASCC3, ATF7, CENPV, CHML, COMMD2, EGR4, FBRS, MZT2A, RHPN1, SLC16A5, SLC35C1, SYCE1L

Column: 13046_2025_3323_MOESM1_ESM.pdf-314-Unnamed_0
Genes (12): ASCC1, CDC14B, DIS3L, DYNC2I1, FUCA2, IL13RA1, IRX3, LONRF1, NDUFAF6, PAFAH1B3, PDCD6, TMEM256

Column: 13046_2025_3323_MOESM1_ESM.pdf-315-Unnamed_0
Genes (12): BAG3, BCL6, COPS2, DHRS2, FKBP7, GUK1, KLF15, LRR1, MCMBP, RRP15, TP63, ZNF621

Column: 13046_2025_3323_MOESM1_ESM.pdf-316-Unnamed_0
Genes (11): BTBD9, CFAP251, FOXJ3, KPNA5, KYNU, LAT2, MSANTD4, NKD2, RASSF5, SLC66A1, SRRT

Column: 13046_2025_3323_MOESM1_ESM.pdf-317-Unnamed_0
Genes (12): ANAPC7, FCHO1, GATD1, GTF3C6, MAU2, MYO9A, NAGLU, NIPSNAP1, RNPEP, SVIL, ZNF426, ZYG11A

Column: 13046_2025_3323_MOESM1_ESM.pdf-318-Unnamed_0
Genes (12): DCAF16, DNAH1, INTS1, KHDC4, LRP1, PPP1R3E, SEZ6L2, TRUB2, TSLIG3A, USP6NL, WRAP53, ZNF74

Column: 13046_2025_3323_MOESM1_ESM.pdf-319-Unnamed_0
Genes (12): ADRA1B, ATG5, CENPC, CIMAP1B, COPA, GINS4, IP6K1, JADE2, PGAM5, SLC35E1, TGS1, ZNF791

Column: 13046_2025_3323_MOESM1_ESM.pdf-320-Unnamed_0
Genes (11): CSNK1E, DMPK, DYNC1I1, PTPRA, SEL1L, SHROOM3, SLK, SNX21, TRIM11, UBN2, YBX3

Column: 13046_2025_3323_MOESM1_ESM.pdf-321-Unnamed_0
Genes (12): BMP7, CDKN3, ELL, P2RY2, PI3, RABGAP1, RBBP9, RFC3, RNF43, TIAL1, USP10, XIAP

Column: 13046_2025_3323_MOESM1_ESM.pdf-322-Unnamed_0
Genes (12): CCDC124, CCT7, CHN2, DNAJC2, EPG5, ERMP1, KAT14, KIF5A, MRPL37, OSER1, PPP2R5E, SEC63

Column: 13046_2025_3323_MOESM1_ESM.pdf-323-Unnamed_0
Genes (12): C9orf78, CCL22, CNPY2, FAM110A, FGD6, ITPR1, MTMR4, P3H1, RABEP2, SERPINB6, TANC2, VPS37A

Column: 13046_2025_3323_MOESM1_ESM.pdf-324-Unnamed_0
Genes (12): CMTM3, CRCP, DENND1C, DMBT1, GAGE2A, KMT2A, MAPRE2, MYH9, PLEKHO2, PUSL1, TBC1D23, TMEM63A

Column: 13046_2025_3323_MOESM1_ESM.pdf-325-Unnamed_0
Genes (12): ATP5MK, CCDC28A, COA3, DCAF8, FLRT2, LYRM2, NLE1, RACK1, RPUSD3, SLC39A4, TMEM102, UTP23

Column: 13046_2025_3323_MOESM1_ESM.pdf-326-Unnamed_0
Genes (12): C1orf122, GPAA1, KLHL18, LRPAP1, MANEAL, PPP1R3D, SAA1, SELENOO, SKP1, ST3GAL2, TFG, VRK1

Column: 13046_2025_3323_MOESM1_ESM.pdf-327-Unnamed_0
Genes (12): CEACAM1, DENND10, GLRX5, HELZ, IGSF11, ING3, INPP5J, KRI1, P2RY1, PML, TOMM22, ZHX2

Column: 13046_2025_3323_MOESM1_ESM.pdf-328-Unnamed_0
Genes (11): ALCAM, CHRNB1, G6PC3, JUP, NR2F1, PRX, SDHAF3, THUMPD2, TMEM143, UXS1, VPS54

Column: 13046_2025_3323_MOESM1_ESM.pdf-329-Unnamed_0
Genes (12): CYBA, DEGS1, EMG1, MTR, PRKG1, RNF212, SLC35G1, SSNA1, TNRC6A, ZDHHC16, ZDHHC17, ZNF675

Column: 13046_2025_3323_MOESM1_ESM.pdf-330-Unnamed_0
Genes (12): CR2, DPM3, H4C8, MICOS13, NSMCE1, PIGL, PIR, PUM1, SACK1F, SDF2L1, TAF1, ZNF324B

Column: 13046_2025_3323_MOESM1_ESM.pdf-331-Unnamed_0
Genes (12): ADPRH, AFMID, ARHGEF1, HOMER3, HS1BP3, LCA5, LDLRAD3, LRRC20, OPA1, PPARD, PTP4A1, UBE2Q2

Column: 13046_2025_3323_MOESM1_ESM.pdf-332-Unnamed_0
Genes (10): DDX17, DSE, EIF3B, EIF3L, MELK, PAG1, PYM1, QNG1, RRS1, UBB

Column: 13046_2025_3323_MOESM1_ESM.pdf-333-Unnamed_0
Genes (12): ACTL10, ANKRD36, CDK5R1, CDPF1, FLRT3, HACL2, METTL9, ODF2L, PPFIBP1, STOM, TCTN3, TIMM10

Column: 13046_2025_3323_MOESM1_ESM.pdf-334-Unnamed_0
Genes (12): AURKA, CENPL, EFS, FIS1, LVRN, MCUB, NQO1, PNISR, SNRPD1, SWI5, ZNF133, ZNF512
